Source: Rummagene, which extracts columns of genes from supplementary tables. Genes are given as human symbols even where the study used another organism, and not in the table's order.

Genes (10): AHSA1, HSP90AA1, HSP90AB1, HSP90B1, HSPA4, HSPA8, HSPA9, HSPB1, HSPD1, HSPH1
Column: oncotarget-06-4585.nxml--Symbol
Caption: to laser-capture micro-dissection, to separate epithelial cancer cells from adjacent stroma. Tables 5 and **6**  Heat Shock Proteins Over-Expressed in Mammospheres are also Transcriptionally Up-regulated in Human Breast Cancer Cells In Vivo (Cancer Epithelia vs. Tumor Stroma)(Epithelial/Stromal)HSP90AB1HSP90AA1HSPA4HSPA9HSPB1HSPD1HSPH1HSPA8AHSA1HSP90B1

Paper: PMC4467101
